Gene lists read by software from the paper's tables and supplementary files (Rummagene). Names were converted to human gene symbols, whatever the organism studied; row order is not kept.

Genes (8): ALK BRAF FGFR2 MET NRG1 RAF1 RET ROS1
Column: v1.xml-Table_3-Main_fusion_gene

Paper: PMC13526370
